Paper: PMC9863794
Source: Rummagene, which extracts columns of genes from supplementary tables. Genes are given as human symbols even where the study used another organism, and not in the table's order.

Column: ijms-24-01431.nxml--Gene
Caption: Library” [24], a collection of drug and gene sets related to COVID-19 research (see **Table 4**)  Twenty most rewired genes in patient iCells. For each of the 20 most rewired genes in patient iCells of infected versus control (column 1), we report the number of other studies that have reported it as a COVID-19-related gene (column 2) and if it is a differentially expressed gene (column 3). In addition, we report if it is already targeted by an FDA-approved drug (column 4) and the potential drug for re-purposing based on our framework (column 5). Finally, for each predicted DTI, we report its binding free energy (column 6) computed using AutoDock Vina v1.2 [45]. Note that we could not find a experimentally validated or predicted protein structure for RPSAP58, so we could not perform the docking for it. Additionally, we excluded from the drugs the small chemical compounds (zinc chloride, n-formylmethionine and acetylsalicylic acid)ZNF35RPSAP58ZNF562OLFM2CYB561ZNF41LCMT2CSTF2TNUP85REEP4ASRGL1ZFP62CBX5KLHL9ZNF189ZNF597H2AC20CSTF1ZNF507ZNF286A
Genes (20): ASRGL1, CBX5, CSTF1, CSTF2T, CYB561, H2AC20, KLHL9, LCMT2, NUP85, OLFM2, REEP4, RPSA2, ZFP62, ZNF189, ZNF286A, ZNF35, ZNF41, ZNF507, ZNF562, ZNF597
